Paper: PMC13712624 (part 3 of 3)
Gene lists read by software from the paper's tables and supplementary files (Rummagene). Names were converted to human gene symbols, whatever the organism studied; row order is not kept.

Column: pone.0356328.s009.xlsx-Integrated_candidates-ensembl_id; pone.0356328.s009.xlsx-Integrated_candidates-symbol
Genes (1084): ABCA10 ABCA6 ABCA8 ABCA9 ABCC3 ABCG1 ABCG4 ABHD12B ABI3BP ABLIM3 ACAA1 ACACB ACADSB ACCS ACOT7 ACP5 ACP6 ACP7 ACSF2 ACSS3 ACTG1 ACTG2 ACVR1C ADAM28 ADAM8 ADAMTS14 ADAMTSL2 ADAMTSL3 ADAMTSL4 ADAMTSL5 ADAP2 ADCY2 ADCY8 ADD3 ADGRE3 ADH1B ADH1C ADM ADM2 ADRA2A AEN AGFG2 AIF1L AJAP1 AK7 AKR7L ALAS1 ALDH1A1 ALDH5A1 ALOX12 ALPK2 AMOT AMPD3 AMY2B ANGPTL1 ANGPTL4 ANGPTL7 ANKFN1 ANKRD22 ANKRD31 ANKRD36 ANKRD37 ANKS1B ANO4 ANXA1 ANXA3 AOX1 AP1S3 APBA1 APCDD1L APLN APOD APOL3 AQP2 AR ARC AREG ARG2 ARHGEF26 ARL14 ARLN ARPC1A ARPC5L ARRDC4 ARSG ARSI ARTN ASPA ASPHD1 ASXL3 ATOSB ATP5MK ATP6V0A4 ATP6V0B ATP6V1B1 AUNIP B3GNT2 B3GNT5 B3GNT8 B4GALNT3 BBS2 BCHE BCKDK BCL11A BCL2 BCL2A1 BDKRB1 BEAN1 BEX3 BFSP1 BHLHE41 BMAL2 BMP2 BMP8B BNIP3 BOC BRK1 BTC BTN3A1 BZW1 C11orf65 C11orf91 C12orf56 C19orf18 C3 C3orf52 C6orf163 C7 C7orf57 C9orf152 CA9 CACHD1 CACNB1 CACNB4 CALB2 CAMK2N2 CAPS2 CARHSP1 CASQ2 CATSPER2 CCDC124 CCDC146 CCDC178 CCDC180 CCDC80 CCL14 CCL19 CCL23 CCN3 CCN4 CCNA1 CCNE1 CCSER1 CD24 CD300LB CD68 CDA CDC14C CDC20 CDCP1 CDH19 CDH26 CDHR1 CDK5R1 CDKN1A CDNF CDON CEACAM19 CEACAM6 CEACAM7 CEP126 CEP68 CFAP20DC CFAP251 CFAP263 CFAP70 CFAP92 CFTR CGNL1 CHAC1 CHPT1 CHRDL1 CHRM3 CHRNB1 CHST12 CHST2 CIB2 CILP CIMAP2 CLCF1 CLDN10 CLDN17 CLDN22 CLDN4 CLDN8 CLEC12B CLEC2A CLEC2B CLIC3 CLIC6 CLSTN2 CLU CLYBL CMYA5 CNFN CNTNAP2 COL21A1 COL22A1 COXFA4L2 CP CRACR2A CRCT1 CREG2 CRMP1 CRYAB CSF2 CSMD3 CSNK1A1L CSRNP1 CSTA CSTB CTNS CTXN1 CX3CL1 CXCL5 CXCL8 CXCR1 CXCR2 CYB5R2 CYFIP2 CYP24A1 CYP27B1 CYP2C18 CYP2J2 CYP4F11 CYP4F12 CYP4F22 CYP4V2 CYP4X1 CYSLTR1 CYSLTR2 CYSRT1 DAPK1 DAPK2 DAPK3 DAZL DBNDD1 DCD DCDC2 DCLK1 DCT DDX60 DEDD2 DEPTOR DET1 DGLUCY DHRS7 DKK1 DKK4 DLG2 DLGAP3 DLL3 DLX1 DMD DMRT3 DNAJB1 DNAJB5 DNAJC12 DPH3 DRAP1 DSC2 DSCAM DSG3 DUSP14 DUSP18 DUSP5 ECRG4 EEF1A2 EEF2K EFHC2 EFR3B EGR4 EIF2B2 EIF4EBP1 ELAPOR1 ELAVL3 ELF5 ELL2 ELOVL1 EMX1 ENKUR ENPP4 ENPP5 ENTREP1 EPB41L3 EPGN EPHA2 EPHX2 EPN1 EPPK1 EPS8L1 EREG ERFE ERO1A ESM1 ESRRG F2RL3 F3 F5 F8 FAHD2B FAM13A FAM169A FAM181B FAM221A FAM25A FAM25C FAM43A FAM43B FAXDC2 FBLIM1 FBLN2 FBLN5 FBN2 FBXO32 FCHSD1 FEM1C FER1L6 FGD3 FGF11 FGF14 FGFBP1 FGFR2 FGFR3 FHIT FKBP5 FKBPL FNDC11 FOLR3 FOSL1 FOXF1 FOXS1 FPGT-TNNI3K FREM1 FRG2C FRZB FUT1 FUT2 FUT3 GABARAPL2 GABRP GADD45B GALK1 GALNT6 GAN GATA3 GATM GCNT2 GFOD2 GFRA1 GGA2 GHR GIPR GJA3 GJB2 GJB6 GLDN GLIPR1 GLTPD2 GMPR GNA15 GNG4 GNRHR GOLGA8N GPD1L GPLD1 GPR153 GPR15LG GPR78 GPRASP2 GPRASP3 GPRC5A GPRC5C GPRIN1 GPSM1 GPX3 GRIA2 GRIN3B GRM2 GRPEL1 GRPEL2 GRTP1 GSTM2 GSTP1 GTF2IRD2 GTPBP2 H1-0 H2BC8 H4C13 H6PD HAP1 HAPLN1 HAS1 HAS3 HBA1 HBA2 HBB HBEGF HEPHL1 HERC6 HIGD1A HILPDA HK2 HLF HMGA2 HMGCS2 HMOX1 HMOX2 HOXA5 HPGDS HPSE2 HS3ST1 HS3ST3A1 HSD11B1 HSD11B2 HSD17B1 HSPB6 HSPB8 HSPH1 HTR7 HYKK IER2 IER3 IER5 IFI44 IFI44L IFIT2 IFT122 IGF2BP3 IGFBP2 IGFBP6 IGFL1 IGFL2 IGFL4 IGFN1 IGLON5 IL11 IL11RA IL1A IL1B IL1RN IL34 IL36G IL36RN IL38 IL7 ING2 INMT ISG20 ITGB6 ITIH4 ITLN2 ITPRID1 IVL JADE2 JPH1 JPT1 JUNB KANTR KBTBD8 KCND3 KCNK12 KCNK5 KCNK6 KCNMB4 KCTD11 KCTD21 KDM4D KIFC3 KISS1R KIT KLHL21 KLHL31 KLK1 KLK10 KLK11 KLK12 KLK4 KLK8 KLRF1 KPNA7 KRT13 KRT14 KRT16 KRT17 KRT24 KRT3 KRT37 KRT6A KRT6B KRT6C KRT75 KRT77 KRT82 KRT84 KRTCAP3 KY KYNU L3MBTL1 L3MBTL4 LAMA2 LAMB4 LASP1NB LCE3E LETM2 LGALS1 LGALS9C LHX4 LIFR LIG4 LIPG LIPH LIPJ LMOD1 LONRF1 LOXL2 LPAR3 LRAT LRGUK LRIG1 LRP4 LRRC20 LRRC39 LRRC4 LRRC8A LRRN1 LTF LY6H LYNX1-SLURP2 LYPD5 MACROD2 MAFF MALL MAMDC2 MAN1C1 MANF MAOA MAOB MAP2K6 MAP3K9 MAP7D1 MAPK13 MAPK3 MBD1 MBOAT2 MDFI ME1 MED18 MELTF METRNL MFAP4 MIMS1 MISP MLANA MLLT6 MLYCD MMP10 MMP12 MN1 MNMIP1 MPL MPPED2 MRPL36 MS4A4E MSANTD3 MSMB MSTN MT1G MT1X MTERF2 MTHFD1L MTMR8 MUC12 MVB12B MX1 MXD1 MYB MYEF2 MYH11 MYH14 MYL6 MYO1H MYO3B MYO5B N4BP2L1 NAA20 NAALAD2 NAALADL2 NAGS NALF1 NALF2 NAP1L2 NBEA NCALD NDRG1 NDUFB3 NEFM NEU2 NEXMIF NFIA NFIB NFIX NGF NIPAL4 NIPSNAP3B NMB NMNAT3 NOCT NOP10 NOX1 NPB NPBWR1 NPTX1 NPY1R NR3C2 NR4A3 NRBF2 NRG1 NRG2 NSUN7 NTM NTRK2 NUAK1 NUAK2 NWD2 NXPH4 OAS2 OASL OCA2 OCIAD2 ODC1 OLR1 OR52N4 ORMDL2 OSM OSR2 OTOP2 OVOL1 OXGR1 P2RX7 P2RY4 P4HA3 PACC1 PADI2 PAEP PAF1 PAMR1 PAQR5 PARD3B PATZ1 PAX5 PAX8 PAX9 PCDH17 PCDH19 PCDHB3 PCLO PCSK2 PCSK6 PDGFD PDK4 PDLIM7 PFKFB2 PFKFB3 PFKFB4 PFKP PFN2 PGAM4 PGF PGLYRP4 PHLDA1 PHLDA2 PHOSPHO1 PI16 PI3 PI4K2A PIANP PIGA PIK3C2G PIK3R1 PIM1 PIP PIP5KL1 PIRT PITPNC1 PITX1 PJVK PKHD1L1 PKIA PKP3 PLA2G3 PLAAT4 PLAUR PLCB4 PLCD1 PLCXD1 PLEKHG4B PLEKHH1 PLEKHM1 PLK3 PLLP PLPPR2 PMEL PNLIPRP3 PNP PNPLA7 PODNL1 PON3 POPDC3 POR POU2F3 POU5F1B PPARD PPARG PPARGC1A PPBP PPIF PPP1R2B PPP1R3B PPP1R3E PPP2R2C PPP2R5B PPP4R4 PRELID1 PRG2 PRKAA2 PRKG2 PRKN PRND PROM1 PRR15L PRR9 PRSS3 PRSS8 PTCH1 PTGS2 PTHLH PTPRN PTPRS PVR PWWP3B PYGB PYGL PYROXD2 QRFPR QSOX1 RAB32 RAB40A RADX RAET1G RAET1L RAP1GAP RAP2B RBM11 RBP1 RCAN1 RCAN2 REEP1 RELL2 RELT RERG RERGL RET RGS17 RGS2 RGS20 RHCE RHCG RHOD RHPN2 RIC3 RIMS3 RNASE7 RNASET2 RND1 RND3 RNF11 RNF122 RNF125 RNF150 RNF180 RNF222 RNF223 RNF225 RNF39 RNH1 ROR1 RORC RPL22L1 RRAS2 RSPH4A RUNDC3A S100A11 S100A12 S100A14 S100A16 S100A2 S100A7 S100A8 S100A9 SACK1A SALL3 SAMD9 SAPCD1 SBSN SBSPON SCAND3 SCARA3 SCD SCGB1D2 SCGB2A2 SCGB2B2 SCIN SCN3B SCN8A SCNN1B SCNN1D SCNN1G SCUBE2 SDC1 SELENBP1 SELENOK SEMA7A SERINC2 SERPINB1 SERPINB11 SERPINB2 SERPINB7 SERPINE1 SERTAD1 SERTAD4 SESN2 SFN SGCG SGMS2 SH2D2A SH2D5 SH3BGRL3 SHANK2 SHISA6 SHISAL1 SIPA1L2 SIRAL2 SLAMF7 SLC10A6 SLC12A2 SLC13A5 SLC14A1 SLC16A14 SLC22A5 SLC24A5 SLC25A27 SLC26A5 SLC28A3 SLC2A1 SLC2A12 SLC35E1 SLC35E4 SLC37A1 SLC38A3 SLC47A1 SLC4A5 SLC4A8 SLC5A10 SLC60A1 SLC6A14 SLC6A16 SLC6A2 SLC8A2 SLCO4A1 SLITRK2 SLPI SMCO1 SMIM8 SMOX SMTN SNAI1 SNCB SORBS2 SOST SOSTDC1 SOWAHB SOWAHC SOX11 SPAG17 SPAG4 SPATA31H1 SPATA6 SPDYA SPEF2 SPHK1 SPINK13 SPINK6 SPINK7 SPOCD1 SPRR1A SPRR1B SPRR2E SPRR3 SPRR4 SPRY4 SRGAP3 SRRM3 ST6GALNAC1 ST8SIA2 ST8SIA6 STARD4 STEAP1B STIMATE-MUSTN1 STK17A STK32A STRA6 STX11 STX1A SULT1E1 SULT2B1 SVEP1 SYBU SYDE2 SYN2 SYT17 SYT5 TACR1 TACSTD2 TAGLN2 TAS2R3 TAS2R4 TAS2R5 TAS2R50 TBX18 TCEA3 TDRP TENM1 TENM3 TENT5B TEX9 TFAP2B TFCP2L1 TFDP2 TGFA TGFBR3 TGM1 TGM4 TH THRA TIGAR TIGD1 TLR3 TM4SF1 TM4SF19 TMC7 TMEM100 TMEM116 TMEM125 TMEM158 TMEM163 TMEM217 TMEM220 TMEM40 TMEM45B TMEM54 TMEM63A TMEM79 TMOD1 TMPRSS11D TMPRSS13 TNFAIP1 TNFRSF10D TNFRSF11B TNFRSF12A TNFRSF19 TNFSF9 TOR4A TP53I3 TPH1 TPT1 TRAT1 TREM1 TREX2 TRIL TRIML2 TRIP10 TRNP1 TRPM1 TRPV3 TRPV6 TSC22D2 TSPAN7 TSPYL2 TTC12 TTC21B TTC39A TTC9 TUBA4A TUBB1 TUBB2A TUBB3 TUBB6 TXN TXNDC17 TXNIP TYMP TYR TYRP1 UBC UBE2U UGCG UGT8 ULBP1 ULBP2 ULBP3 UMODL1 UNC13D UPK1B UPP1 USP2 USP43 VEGFA VGLL1 VIT VSIG10L VTCN1 VWC2 WDR72 WFDC1 WFDC3 WNT7A WNT9A XKR9 ZAN ZBED2 ZBTB16 ZC2HC1A ZC3H6 ZCWPW1 ZDHHC13 ZDHHC15 ZFAND2A ZFP2 ZFP36 ZFP42 ZFP92 ZG16B ZMAT1 ZMAT5 ZNF135 ZNF165 ZNF185 ZNF256 ZNF273 ZNF365 ZNF385B ZNF418 ZNF426 ZNF467 ZNF471 ZNF519 ZNF528 ZNF562 ZNF564 ZNF577 ZNF599 ZNF619 ZNF66 ZNF665 ZNF682 ZNF704 ZNF711 ZNF727 ZNF774 ZNF878 ZNF90 ZSWIM4 ZSWIM5

Column: pone.0356328.s009.xlsx-Cell_source-symbol
Genes (20): ADCY8 AJAP1 AREG ARG2 ARTN BTC CDA CREG2 EPGN EREG HBEGF HPSE2 IL1A LRAT PAQR5 PHLDA2 PTHLH SNCB ULBP2 UPK1B
